Gene lists read by software from the paper's tables and supplementary files (Rummagene). Names were converted to human gene symbols, whatever the organism studied; row order is not kept.

Genes (1143): CLDN16, PPP2R1A, IRS1, IL1R1, IDH1, CPSF6, ARRB1, PARD6G, MMP9, CNTNAP1, HSPA1L, PGK1, ZMAT3, POLR3H, PIP5K1C, IL18R1, NF2, WNT16, WWC1, IRAK2, ABCA1, ACP5, PTEN, CDH2, CD81, JAM2, LEF1, PPP2CA, MAP3K8, SRSF6, PMS2, PPP1CC, WWP2, NFKBIE, PIK3C2A, POLD3, MLH1, POLE3, TFDP2, GNG12, JAG1, ITGB1, UBOX5, GSS, SHISA5, MED13L, KIDINS220, DDB2, PML, FMO4, CDC14B, POLD2, NKD1, ICAM2, GABARAP, BNIP3, INPP5A, PABPC5, NFASC, UBA1, STAT3, ORC3, PFKP, GNG4, PRKACB, NOD2, RASSF6, ANAPC2, LHB, GTF2H3, CLDN9, SNRPA, MED24, BCL3, NRCAM, CBR3, PIK3C2B, NEDD4, CLDN3, RHOBTB1, ANAPC13, PAK1, PPP3CC, HSD11B1, SH2B3, TYMP, MUTYH, OCLN, TNFRSF1A, RAD50, ERCC8, BLVRB, PTPN6, MED16, RASGRP2, UBE3C, RIPK1, G6PD, LATS2, TSC2, IL18, IFNGR1, MAP2K4, CD40, CD82, POLE4, NLGN4Y, IL15RA, NCOR1, ABCC9, CHEK2, U2AF2, MAPKAPK2, THOC3, SHC3, WNT10B, F11R, ATG4D, RPA4, ITGB2, SNRPD1, RBM22, SNRNP27, CHEK1, PREX1, EIF4EBP1, ATG4C, ENPP1, PPP1CB, HMGB1, POLR3E, UBE2M, PRKX, ROCK1, PIK3C3, CCNB2, PRKCD, UBE2D3, ESPL1, UBE2W, UMPS, STAG2, MGST2, TCF7L1, SESN2, PVR, CCR7, CCNA1, NHEJ1, CARD6, ATG4A, BIRC3, SAE1, TRA2A, LSM3, THRA, CREB1, TNFAIP3, EGLN2, SDC1, CDH4, DFFA, HLA-E, CD72, PLCE1, DVL3, POLD4, CREB3L2, PRKCE, HKDC1, SRSF1, TRIP6, CDC34, CCR10, MAP2K3, GGT7, PTPRM, ICAM3, TNF, CD274, PFKFB2, MAPK11, AOX1, PRLR, MOB1A, CASP1, CDC25A, POLR3G, GRK3, PIP4K2A, DNA2, HLA-G, SESN1, MAGI2, PRPF38B, FZD8, KAT2B, POLR2F, CD22, GGCT, PAK2, IGF1R, CDC26, FOXO3, CXCL3, INPPL1, ATP1B3, CAMK2B, MAOB, PPIL1, RNASEH1, VCAN, PARP3, RNASEH2A, FRS2, VAV2, NTNG2, PIAS2, DGKI, MAP3K1, SKP2, SNRPB, WNT9A, SUGT1, RPS6KB1, NFATC2, PHF5A, PARD6A, MAD2L2, ATG12, CCNH, TREX1, LAP3, STEAP3, PTPRF, NRXN2, STING1, CXCL1, BIVM-ERCC5, UPF2, CCL5, MAP2K5, NCK2, ITGA9, ATF2, UBE2E3, SDC4, PARP4, EXO1, TNFRSF10D, ERCC5, SMURF2, PIAS4, FLAD1, TDG, CPSF7, BUD31, ATG4B, GTSE1, CFTR, MAPK13, CCL26, OCRL, TNFRSF11A, PTTG1, TFDP1, EIF4A3, FZD1, CCN2, HDAC2, DHDH, INPP5B, CCNB1, PRKAR1B, MED14, TNFSF10, UBE2R2, BUB1B, BCL6, CXCL9, CBLB, CTNNBL1, HLA-A, BCL2, WWP1, CXCL8, MOB1B, CASP3, MAD1L1, CDC16, HK2, VTCN1, TGFB1, PRKAR1A, XRCC6, GSTA4, PPIL2, CYP2S1, C8orf44-SGK3, UBE2N, ID1, PDK1, MBD4, GABARAPL1, ERC1, YWHAB, RPS6KA1, CASP9, PRPF3, ADCY7, SNRNP40, NLRP1, SMAD1, GRK5, UBA7, XRCC1, HNRNPM, SF3B5, ABCA2, TICAM1, DGKQ, TBK1, ALDH3A1, SYNJ2, NLGN2, PERP, CDC5L, KLHL9, PPP3CB, PLA2G4A, MED12, RHOA, E2F3, CCNB3, PIK3AP1, LTB, CSNK2A1, PYM1, PPP1CA, GNB5, FIP1L1, CDH15, ALCAM, CDC23, GLI2, TCF7L2, BIVM, S1PR1, ZMAT2, PLCG1, DHX15, RAC2, RBMX, UPF1, CDS2, UBE4B, RPS6KA2, DAZAP1, CUL4A, CUL7, YWHAH, PYCARD, GLG1, SMC1A, TXNDC12, PAK3, PLK2, CDH1, RPS6, RNMT, NXT1, HBS1L, PRDM4, MAD2L1, MCM3, CHERP, KEAP1, CYBB, TRA2B, GPX8, DLG4, XDH, SMNDC1, SSBP1, BAD, CCNE2, FOXO6, TAB3, ALDH1A3, ACP6, MYC, GPX4, ANPEP, ULK1, TEAD1, WNT7A, CARD8, GTF2H2, CCND2, MSH3, POLR3D, NFKBIB, TNFSF14, PTK2B, PRPF8, RXRA, SPN, WNT5B, TF, IL1RAP, PAPOLG, CSNK1D, TRADD, BIRC2, OGG1, POLR3K, CXCL12, RHEB, CDH3, RFC4, PPP2R5D, APC2, PUF60, HLA-C, CLDN1, IMPDH1, AIM2, ABL1, IL15, WEE1, BECN1, FOXO4, TP53, E2F5, ITGAV, AKR7A2, ITPKC, SRM, CASP6, GCLC, CCL28, ADCY6, UBE2A, MYD88, WNT3A, HNRNPK, PABPC4L, JAK2, GTF2H2C, ARAF, IMPDH2, MAPK7, PLA2G4C, FZD4, HRAS, CBLC, ABCD1, SF3B4, ADCY9, LYN, AKT3, NEGR1, ABCC2, INPP5K, SGK1, CDIPT, CDA, E2F4, IGFBP3, SNRPD3, SOCS7, UPF3A, SKP1, UBE2D2, HERC3, FZD7, TH, FZD2, CDC6, INPP4A, MID1, RRM1, CRKL, SOCS2, ABCB10, DCLRE1C, PRPF19, ABCB6, SMURF1, IL6R, NCOA2, WNT6, CDC7, HLA-DQB1, GRK6, PRKAG1, ITPA, ETF1, PPP2CB, PIAS3, IKBKE, ANAPC4, UNG, CUL1, ATG5, ABCB7, CAT, HNRNPA3, RPA1, SOCS1, TIAM1, TAP1, SMG5, UBE2Q2, PTGS2, PARD6B, MTM1, ALDH3B2, PABPC4, PLAU, SIGLEC1, TRAF2, DDX39B, TGFBR2, ADAR, HLA-B, DDX46, BUB1, ITPR2, RELA, NCF1, PRKAA2, STAG1, VCAM1, PLCD1, CFLAR, CXCR2, TCF7, PPIE, TOP3A, UBR5, POLA2, RPA2, RPA3, PPP2R5A, BCL2L11, TGFB2, SERPINB5, RAPGEF1, TEAD2, GTF2H1, RASGRP1, PARP1, HERC4, LSM7, ADH5, MAP2K2, ACP3, UBE2D4, UBE2L6, RPS6KA6, CUL4B, WNT4, ABCB1, IRF7, TNFRSF10A, MED4, PI4KB, SF3A2, CASP7, CSTF2, JUN, PRPF6, RBL1, MAP2K7, CCNE1, XRCC4, CXCL10, CYP1B1, L1CAM, ULK3, CDC40, CSTF1, CAMK4, PIP4K2B, BMPR1B, HLA-DOB, DDX42, MGST3, PIKFYVE, DAPP1, ABCG2, MAP2K6, HDAC1, GSTM3, TP53BP2, DGKA, GSR, IRAK1, TRAF1, CLDN15, AKT2, PPP3R1, STK4, ATM, ALDOA, TNFRSF1B, DDX5, NOTCH1, PAK4, RCAN2, GNAI2, AQR, RAC1, MDM2, SLC16A10, POLE, RAG1, CLDN23, SERPINE1, PCF11, PATJ, IRF1, PRKDC, MPG, ABCC4, ARHGDIA, WDR82, GNG11, PDCD1LG2, CR2, SMUG1, CDK4, DLG1, PIK3CB, FZD10, BIRC5, RELB, IRAK3, STAT5A, MEFV, PRKAR2B, MAPK3, JAK3, RAF1, BCL2L1, SRSF9, NEIL1, UBE2J2, NCAM1, TFRC, GLUD2, MLKL, NLK, NECTIN1, STK11, DGKH, SORT1, SELL, PI4KA, RFK, WNT7B, CAMK2G, CES2, ITGB7, WBP11, CDKN1A, AMOT, CXCL16, SOCS6, GGT1, CDC42, FGR, SLC2A4, UBE2G2, IKBKB, PPP2R5B, PTPN11, CRK, PFKFB4, GUSB, CBL, PPP2R2C, ABCA12, TPMT, UBE2L3, JUNB, CETN2, PMAIP1, TCERG1, CCDC12, CXCL11, CCL22, FEN1, VEGFC, ERBIN, CCND1, SYNJ1, PLK3, UBA6, INSR, ATG13, CCND3, HLA-DRA, BRAF, CREB3L1, MSH6, UBE2Z, KAT2A, UBE2K, MAPK1, GCLM, PIP4K2C, SYMPK, NEIL3, PGD, MCM4, IKBKG, RFC3, IL6, FBXW11, STK3, CSNK2A2, RRM2, RAP1B, DGKD, HMOX1, IL1B, GPX3, CDC20, FZD6, IL7R, AGAP2, CSF2, ORC6, SNAI2, LCK, CALML3, NAT1, PLCB4, GTF2H4, NECTIN3, TNFSF13B, PABPC3, CCL2, MGRN1, ATG10, SDC2, BAX, PRPF31, RAD23A, XIAP, RFC5, POLR1C, POLR2E, XAB2, PRIM1, EFTUD2, HSP90AB1, POLR3C, WNT11, RFC1, PLRG1, CCNA2, UCK2, ADCY3, BRCA1, FZD9, DLG2, INPP5J, TLR4, RPS6KA3, NEIL2, BBC3, EGLN1, LRRC4B, FBXW7, PRKCQ, BEX3, RBX1, DDB1, ENDOG, CDK6, GNB4, SESN3, RIGI, ITPKB, PI4K2B, RNASEH2C, NEO1, PFKL, SIAH1, ATG16L1, CDC27, PPP3CA, POLM, ITGB8, PARD3, AXIN2, SLC16A2, MAG, RXRB, CASP10, SHC1, RHOBTB2, PRPF38A, CPSF3, ABCB8, SMAD7, TEC, GNG10, FZD5, DVL1, NECTIN2, BMP8B, SMAD2, ICAM1, FOXO1, GPX7, NOD1, FZR1, ABCA6, SNU13, BPNT2, RB1, ANGPT1, HLA-DPB1, CADM1, CD276, AKR1C1, CPSF4, YWHAE, BMP2, GSTO1, ATP1A1, NGFR, AIFM1, EDN1, CCL27, BCL10, IL1A, PRPF40B, MKNK2, ADGRB1, MAPK12, BDNF, UPF3B, PLK1, PRKAR2A, NTF3, RPS6KA4, PRKAA1, TEAD4, RAD54L, ORC1, CDKN2C, HSP90B1, ANAPC11, PXN, DGKG, ESR1, FMO5, GGT5, PIK3CD, NCAM2, FAS, POLR2H, ATP2A2, CAPN1, SOD2, FMO3, PPP2R3A, ANGPT4, MAP3K5, INPP1, STAT1, BRCA2, TP53I3, AFP, BID, DPYD, SDC3, CDC25C, WTIP, PRKACA, SMG6, CSTF2T, SLC2A1, CADM3, UBE2O, RFC2, SF3B1, RAC3, ATG7, POLB, CD8A, PLA2G4E, MPZL1, ABCA8, TIMP1, PTK2, YWHAG, GNAI3, KLHL13, ORC2, ATP1B1, CXCL14, UBE2I, ARHGDIB, PCBP1, ITPR1, EME1, ODC1, PRKAB2, STUB1, PLCB1, CYP1A1, SRSF2, VEGFA, CREB5, NCOA1, PIK3CA, LSM4, TNFRSF10B, IFITM1, MCM2, ROCK2, NFKB2, MSI2, HNRNPU, HSPA1A, ERCC6, PCNA, UGT1A6, CASP8, POLA1, MAPK10, SMS, NEDD4L, PRPF4, GSPT1, NXT2, CARD11, LLGL1, CX3CL1, CUL2, SNRPE, PAK6, MSH2, CARD9, ANAPC5, THOC2, FBXO2, TK1, DHX16, GSTM2, ABCG1, CCNG1, IPPK, ENO2, JAM3, SF3B6, SMC1B, ABCA5, ATF4, EGFR, RASSF1, THRB, IRAK4, SNRPC, EI24, NTF4, EIF4E2, MCM5, RAP1A, ATG3, WNT3, ITGA6, GGT6, WNT5A, TBC1D4, ABCA7, ALYREF, LSM2, PPP2R2A, NRAS, TOP3B, STAT5B, ERCC1, TRIM37, SIN3A, IRF3, WNT2B, GSTM4, DET1, SRSF3, MAGED1, EIF4E, CXCR1, HLA-DPA1, DDX23, POLR2L, TAB1, GAPDH, CAPN2, GMPS, PLCB2, ELOB, NTRK2, RBM8A, SH2B1, SRSF7, NCBP1, UBA2, ERCC2, LIG4, PLCD3, GAB2, NLRP3, PELO, AXIN1, HK1, DFFB, FYN, DBF4, SFN, TAB2, GSTP1, PRKCA, IMPA1, SIRT1, CDS1, E2F1, CLP1, CTNNA1, MCM7, GSTK1, XRCC5, THOC1, MAPK14, GSTO2, LIG1, NAA38, GLS, YWHAQ, HDAC3, NTHL1, SELPLG, CD14, TRIP12, PLCG2, SART1, POLR3B, RBM17, UBE3B, IFNGR2, PDHA1, PABPC1, CASC3, TP73, CISH, CDK7, CDC45, MAOA, USP39, POLL, MAP2K1, BMPR2, SNRNP200, UPP1, GLUD1, MCM6, ITCH, THBS1, PSEN2, CNTN1, ZNF274, TNFRSF10C, ZBTB17, CAMK2D, PRKAG2, UBE2C, APAF1, HPRT1, HLA-DMA, TNFSF11, SRSF4, GADD45A, ACTG1, CTNNB1, ABCC10, SOCS5, IMPA2, RASGRP3, DNM1L, ITGA4, PIP5K1A, ULK2, ACTB, CDKN1C, GRK2, INPP5D, PPM1D, RPS6KB2, WDR33, CXCL2, APEX2, UBE2G1, NGF, PKMYT1, TRAF6, PFKFB3, MAVS, NOTCH3, CDKN1B, PIK3R3, ID2, ARNT, TXNL4A, PLCB3, SSU72, EPHX1, POLD1, G6PC3, MUS81, STAT2, E2F2, PGAM5, CCL20, CD86, IDH2, DVL2, ARRB2, CSF1, GNB2, SOX2, PLK4, CLDN4, GADD45B, SMC3, PLA2G4B, INPP4B, MAP3K7
Column: 41598_2017_19010_MOESM13_ESM.xlsx-GENES-RESISTING_CELL_DEATH; 41598_2017_19010_MOESM12_ESM.xlsx-GENES-RESISTING_CELL_DEATH
Caption: was applied to all 3717 DEGs found in our analyses of q-values (Supplementary Table **6D**)  Supplementary table 6D

Genes (829): MAP2K2, ORC2, GALNT1, ADK, CA12, LDHC, ABL2, PPP1CC, PDGFB, HDDC3, RICTOR, NAGK, ANGPTL4, POLR1F, NF1, APC2, NPL, E2F1, PRKAB2, RALB, MAPK13, FOXO4, RPS6KB2, RFK, SKP1, UGP2, AK5, PGLS, TNF, PDGFRA, GNS, ITPR1, SMAD1, NKD1, ERCC6, BIVM, SOD2, PARD6G, TXNRD1, EIF4B, PMM1, RAPGEF4, PRKAG1, GUSB, STT3B, VEGFC, FAH, SKP2, TFDP1, RRAGD, ANAPC5, SLC27A4, AKT2, GTF2H4, PLA2G4A, POLD1, DNA2, RASAL2, GADD45B, RPS6KB1, POLE4, PDE5A, DLG2, ACO1, PIK3CB, CSNK1D, POLD2, AMPD3, ACTB, RNASEH2C, KSR1, FADS2, NGFR, POLD3, PAK4, ST3GAL6, RBL1, CASP9, RFC4, B4GALT1, CPT1A, TP53BP2, OGDHL, PPARD, RPTOR, IKBKB, PPP3R1, MCM6, THBS1, UPRT, GNAI3, C8orf44-SGK3, HEXB, MGAT5B, SGO1, PARD6A, RPS6KA1, SMAD7, RAD50, KDR, SMAD2, RAPGEF2, GALNT2, PAK2, NME3, RALBP1, YWHAE, TGFB2, E2F3, PDE6D, RAP1A, RASGRF2, PRKDC, CCND1, CRK, GNG4, SIPA1L3, RAPGEF3, RASA3, XRCC5, PLCG1, C1GALT1, WEE1, GFPT1, VEGFB, STK4, SCD5, P2RY1, CKM, GMDS, ILK, CDC20, PFN2, WNT4, RAB5A, PRIM1, ETS1, PPARA, RBX1, MET, BUB1B, POLR2L, MOB1B, ARAP3, DRD2, CDKN1C, CDS2, PAK1, CDC42, LIG1, TGFBR2, GNG12, NF2, HPSE, ADCY6, AMPD2, F2R, JUN, ENTPD2, CAB39L, SIPA1L2, CANT1, FGFR1, IGF1R, LLGL1, HDAC2, PDGFA, TXNRD2, TEAD1, PPP1CA, YWHAG, POLR2F, PRPS2, PRKX, PLCB1, NFATC2, PIP5K1A, PRKAA1, GAD1, RFC5, PLCD1, ACOX2, FGFR2, ITPR2, GFUS, RPA3, ZBTB17, ORC3, IMPA1, CUL1, FCSK, WNT5B, SLC27A5, TYMS, SGK1, GMPR, FBXW11, STAT5A, EFNA5, PRKACA, CDKN2C, MCM5, NDUFA1, MAD1L1, HPRT1, GLI2, CDC27, S1PR1, PLA2G4E, NUDT16, CPT1B, CPT1C, POLE, FZR1, CA13, ATM, CA8, BUB1, CPEB1, RAC1, STAT3, NME4, NME1, CAMK2G, PFKM, RAF1, RPN1, WTIP, PGD, STAG2, TGFA, PI4KA, CYB5R1, WNT11, PIK3R3, TK1, RXRB, EREG, CDK6, RRAGA, PPP1CB, RASSF1, ACSBG2, GAB2, TP73, POLR1H, FZD10, MPI, PTEN, ADCY3, YWHAQ, GLUD1, CHKA, RPS6KA3, FOXO3, E2F5, PRKAG2, CCNA2, CCND2, NR1H3, RB1, CUL4A, PAICS, RASAL1, RPS6KA2, GALE, GRIN2A, GNAS, PLCG2, GUCY1A2, SOX2, SPHK1, RHEB, WNT5A, CD36, GADD45A, RRAGC, CPT2, MCM3, SIRT1, FZD7, RPA2, AK4, GANAB, PAK6, GNAO1, GLUL, BNIP3, MAD2L1, RAB5B, DGKI, PLK1, CAMK2D, ACSL5, FZD5, PIK3C2A, SMC3, ADORA2B, PLA2G4B, CERS5, FBXO43, CSF1R, UCK2, PLCB4, E2F2, RFC3, ACSL4, WNT2B, PDGFD, XDH, SMC1B, FPR1, PRKCA, NRG1, PTPN11, HRAS, AKT3, RAC3, ATP6V1H, PIGT, PARD6B, WNT16, TNFSF10, RAPGEF6, GTF2H3, TGFB1, CMPK1, MAP2K3, RPE, STAG1, TBK1, GNB5, POLR2A, BMPR2, NME7, POLR1C, MAOA, BMP2, MAGI1, IL6, GNAI2, TRAK2, CHSY1, TKT, MMP1, NT5C, CDC23, H6PD, SDSL, RASGRP1, BIRC2, DVL2, RAP1B, GDA, ORC6, CCNB1, POLR2H, DERA, MAPKAPK3, MAPK14, MCM7, ERCC5, RRAS, BMP8B, B3GALT6, PLA2G2A, LPAR3, GUCY1A1, TCF7L2, MAN1A2, GLUD2, ALDH18A1, STAG3, EIF4EBP1, PTK2, CBLC, CYB5R3, WNT9A, RBKS, ST3GAL2, IMPDH1, HTR7, BTC, RASA2, NTPCR, POLR3E, RAPGEF1, FZD4, NRAS, SCP2, NME2, NT5M, PDE4D, POLR3H, ERCC8, RAP1GAP, STRADA, CCNE2, ME1, PPP2CA, PDE3B, RPIA, GNAQ, CDKN1A, RRAGB, NT5C2, INSR, PTTG1, TUSC3, EXT2, UPP1, SPHK2, PDE3A, CCN2, HKDC1, AFDN, RRM1, AK1, CYB5R2, FGF11, CDK4, ST6GALNAC5, EPHA2, CALML3, NCK2, CCNA1, ENTPD8, HEXA, STK11, ATP6V0D2, ENTPD3, PPP3CA, CBL, NUDT5, PPP3CB, RAC2, HK1, CA2, ATG12, RPS6, RXRA, OLR1, RRM2, AXIN2, ATIC, CDH1, PLK4, PAPSS1, WNT10B, CTNND1, POLR3D, PLCD3, PRKACB, SNAI2, TCF7, PDE2A, GALK1, NANP, SERPINE1, POLR3B, BTD, PIK3CD, RASGRF1, GART, MAP2K6, PLCB2, ITGA2B, MOB1A, NPR1, CBLB, POLM, VAV2, TFDP2, ITGB2, POLA2, BMPR1B, XRCC4, STT3A, CDA, CCND3, MGAT1, BBC3, TXNRD3, MGLL, NSDHL, RAG1, POLR2D, PKMYT1, PCNA, FOXO1, RHOA, RGL1, MAP2K4, LEF1, POLR1E, UAP1, IRS1, TIAM1, MAPK11, TYRP1, CDC45, CD38, NT5E, TCF7L1, ADA, BCL2L1, EIF4E, WNT6, ERCC2, GMPS, CCNB2, IMPDH2, RASA1, NUDT2, FBP1, YWHAH, PGM2, GALNT4, RPS6KA6, DTYMK, DEGS1, EXOC2, PLK2, ALG12, ANAPC13, AKT1S1, G6PC3, MAGI2, UMPS, GAMT, STK3, CTNNB1, FEN1, ACSL1, MAP2K1, MAPK10, FPGT, ANAPC4, WNT3, POLR1B, CA3, PPP2R5A, IKBKG, RNASEH2A, WWC1, RASSF6, PLCE1, ALDH9A1, DVL3, RPA1, ADPRM, APRT, BIVM-ERCC5, AK3, POLD4, RAPGEF5, CMPK2, RNASEH1, MAD2L2, MYC, GNB2, PFN1, POLE3, PPP2R5D, BPNT2, MGAT5, ADCY7, CCNE1, PLAAT3, AMOT, ACOX3, NME1-NME2, GABARAPL1, ACTG1, RASGRP2, ULK1, ATP6V0C, DLG1, GPAT4, CDC25A, HGSNAT, SLC27A2, NHEJ1, CHEK1, TLN2, ACADM, ADCY9, POLR3K, RALA, POLR3G, ANAPC2, FGF2, DPYD, FZD2, CA9, CAMK2B, GFPT2, DDB2, FYB1, CTPS2, PRUNE1, UGDH, PAPSS2, DOLK, NANS, RELA, FGFR3, DDIT4, RFC2, ERCC1, TEAD2, SMC1A, G6PD, PDE7B, CDC6, BAD, SHC3, SLC2A4, GMPPB, TSC2, GABARAP, LPAR4, GPI, DHODH, RAD23A, MGAT4B, TP53, FZD1, AK2, SCD, LAP3, PDE1C, MAGI3, PFAS, HBEGF, PPAT, CTNNA1, GALNT7, PLCB3, PAK3, ANGPT4, GNPDA1, DOCK4, ADORA2A, NT5C3A, NPR2, HK2, GNG10, WNT7B, SORBS1, LPAR2, CA5B, EHHADH, PLA2G7, PNPLA2, MRAS, RGL2, MLST8, MCM4, CYP27A1, PXN, PFN4, CCNH, KITLG, PDE4A, CDC14B, KIT, CSF1, GTF2H1, PFKL, AXIN1, MAPK1, GNE, AR, FZD8, FGFR4, PPP2R5B, DCK, ETS2, LATS2, ITGB1, PKM, DLG4, ENTPD4, PTGS2, HSPB1, PPP2CB, PRKD2, LPAR5, CDK7, GNG11, PPP2R2C, CDC7, PDE6G, DBF4, FOXO6, PGM1, ARAF, CDC16, E2F4, PLK3, B4GALT7, ADSL, AGAP2, COX6B1, SLC27A1, PIK3CA, MAPK3, POLA1, POLR3C, ADPGK, WNT3A, PLA2G4C, PMM2, PDGFC, XRCC6, PDGFRB, SLC27A6, BCL2L11, GUCY2C, CRKL, SHC1, EFNA1, POLL, PGM3, ALDOA, FGF13, PLA2G12A, GUCY1B1, CAD, B3GALT1, GTF2H2, FBXO5, ABAT, CMAS, AFP, SFN, ESPL1, MDM2, RASSF5, PPP3CC, NGF, CPS1, ABL1, CHEK2, APIP, VASP, RGS14, LPIN2, GTF2H2C, EIF4E2, FZD6, GNB4, BRAF, RASGRP3, MAP2K7, FZD9, PLD2, SARDH, SYNJ1, APOC3, STAT5B, NLK, FGF19, VEGFA, RPA4, POLR2G, RFC1, PATJ, ELK1, ACSL3, EGFR, PFKP, CDKN1B, DCLRE1C, ALG11, CCNB3, ORC1, CDC25C, LPAR1, PLTP, ID1, SSBP1, ULK3, IL7R, DVL1, PPP2R2A, PRKAA2, ULK2, LIG4, DDB1, TYMP, MAPKAPK2, TALDO1, PPP2R1A, DGUOK, ALDOC, HDAC1, DBI, SH2D2A, PARD3, ENTPD1, ANAPC11, UAP1L1, ITPA, CDC26, FGF5, CETN2, RENBP, POLR2B, CAT, BCL6, TEAD4, POLR2E, ID2, MCM2, WNT7A, CUL4B, PPARG, ENPP1, MAPK12, PDE4B, YWHAB, PLA2G6, SIPA1, DCTPP1, ANGPT1, BIRC5, RIN1
Column: 41598_2017_19010_MOESM13_ESM.xlsx-GENES-REPLICATIVE_IMMORTALITY; 41598_2017_19010_MOESM12_ESM.xlsx-GENES-REPLICATIVE_IMMORTALITY
Caption: was applied to all 3717 DEGs found in our analyses of q-values (Supplementary Table **6D**)  Supplementary table 6D

Genes (848): CDKN1B, PAK1, ITCH, NFKBIB, GRIN2A, TNFAIP3, KCNMA1, CXCR2, IRF1, MAP3K5, RAB5A, COL2A1, LAMB1, BAD, ATP6V0A4, FGFR3, PRKACB, ATP6V0D2, KITLG, UQCRB, BIRC2, RASGRF2, HLA-A, GNA13, PLA2G2A, RAPGEF4, PPP2R5D, INPP5D, IFNAR1, PRKAG2, CD22, TNFRSF1A, COL4A6, DYNC2H1, NLK, RAB23, MME, PPOX, ELK1, LAMA3, CRKL, FYN, MAPK3, CACNA1B, ITGB4, PPP2R5B, HLA-B, RALB, COL4A1, CX3CL1, RAMP2, PIK3CA, PDK1, MAP3K7, PIM1, UQCR11, CCL2, CUL2, ATP6V1C1, ATP6V0A1, TAB1, STX1B, CASP9, LIFR, RIPK1, PLA2G12A, RYR2, UQCRFS1, MAP2K4, RALBP1, HLA-G, FAS, IL11, TIAM1, TPM2, MAPK10, CAMK2D, ATF2, ITGA3, ELOB, DTX1, EGLN1, CD276, ITGA4, ATP6V0B, DTX4, NLGN2, NECTIN1, PDGFD, GUCY1A2, CACNA2D3, NGF, ETS1, NKD1, FGFR2, PFKFB2, SLC18A2, ADRB2, HLA-DQB1, FZD9, MYL6B, MAPKAPK3, ITGA2, STAT5B, HLA-DRA, FGF13, SLC40A1, ETS2, PDHA1, HRAS, AKT3, SPHK1, FZD6, SPRY2, VEGFB, ITGA10, RHOA, FZD2, EPRS1, HK2, ROCK1, PDGFRA, ITGAV, DNM3, TP53, KIT, FGF5, PLAAT3, GNAO1, EIF4E, MAP2K6, RALA, NCAM1, RASGRF1, RASA3, GABRA2, APC2, VCAN, ADORA2A, CSF1, RASGRP3, TRPM2, DVL3, HTR7, CLDN15, HK1, PVR, FOSL1, AXIN1, GRK2, TNC, GAPDH, GNAS, DCTN4, COX6C, PPP2R2A, PLCB1, CLTA, WNT7A, PGK1, RASA1, CACNG4, CXCL12, HDAC1, EFNA5, COX5A, MAP3K8, SCNN1A, EEF2, DKK1, GAB2, NECTIN2, ATP6V0E1, GLI3, FOXO4, PPP3CA, ARNT, PTK2B, STAT3, PLD2, UQCRC2, SIAH1, SPRED1, NLGN4Y, CXCR1, JAK1, MMP7, PPP1CC, SPHK2, COL6A3, CSNK1A1, CSF2, OCLN, ATP1A1, GUCY1B1, CALD1, GABRA3, ITGA1, STAT5A, TRAF1, SNAP25, ATP6V1H, PDGFA, KCNJ12, PARD3, PPP1CB, AVPR2, UROD, AFDN, CDH3, COL1A2, SMO, NUMBL, ATP6V1E2, EPHA2, MAG, UROS, CLCF1, LEPR, FZD4, VANGL2, GNG11, FGFR4, PTPN6, COL5A2, TNXB, ACE2, F11R, COL3A1, SPRY4, HMMR, COL1A1, IL21R, WNT11, SCN1B, MT2A, MAPK14, DVL1, TIMP1, CCND2, MYLK4, CACNA1C, TNF, FZD7, FBXW11, CXCL2, CLDN9, NKD2, ALAS1, FZD1, CLDN4, LAMA4, IL22RA1, ITGB6, ATP6V1F, KCNMB4, APH1A, MT1X, ATP7A, CADM1, CCL20, CREB3L1, CTNNBIP1, EFNA1, CDKN1A, NECTIN3, COL27A1, MAML2, PRKAA2, SCN5A, STK36, WNT3, PPP2CB, CALCRL, MYLK, TYK2, NOTCH3, EDN1, NHERF2, VDR, PLA2G4A, MAGI2, PLCE1, TNNT2, IL6R, CXCL16, CLDN23, ITGA5, VANGL1, CSNK1G1, PLCB2, LEF1, UQCRQ, ENO2, AGT, CPLX1, PIK3CD, PTPRF, SLC26A6, ARHGEF1, ICAM2, PRKCA, GABRG2, MAPK12, TRPV6, NOTCH1, CTNNB1, PDGFB, PTK2, TRADD, CD86, TNFRSF11A, CNTN1, PFKL, BCL2L1, CLDN16, ADRB1, ARRB2, RUVBL1, PXN, AXIN2, CSF1R, COL6A2, CD38, CADM3, DNM1, IL20RA, CCND1, KDR, WNT6, COX8A, TCF7L2, STAT1, FTMT, IL13RA2, WNT3A, IFNAR2, DLL1, SLC9A6, CLDN1, SHC1, CREB1, STEAP1, AGRN, TRAF2, SLC2A1, GABRQ, SLC46A1, SELPLG, MLKL, CCL26, BIRC3, IFNGR2, DTX2, PIK3R3, NCOR2, PRICKLE1, COL11A1, IL7, ARHGEF12, DCTN2, LHB, RAP1A, TPM4, PLA2G6, CCL27, JUN, MMP9, ADCY9, CALML3, ITGB7, PPP1CA, DYNC1I1, NFATC2, ACTC1, ITGB8, KAT2B, GABRG1, GRK6, COL4A4, CASP10, CXCL9, RAP1B, NGFR, AP2S1, ATP1B3, WNT9A, PDCD1LG2, PAK2, IL7R, NTNG2, CD40, AQP3, CD8A, CNTF, GNA12, UQCR10, PTGS2, ABL1, STAT2, GRK5, DNM2, IGF1R, ATOX1, PIAS3, MYL2, IL13RA1, PRKCQ, ACTG1, FGFR1, PLCB4, GLI2, HDAC2, CREB3L2, ITGA11, CTBP1, FGF11, CASP8, L1CAM, PLCG2, STK4, TCIRG1, CTBP2, RELA, IL4R, IL2RG, MAPK11, TNFRSF1B, ACTG2, MAP2K5, DAGLB, SDC4, CDH1, CACNB3, CXCL10, PTCH1, CCL5, THBS2, HKDC1, LAMA5, MYL9, NR3C2, ATF4, STAM2, PIAS2, CXCL11, HLA-E, CXCL14, FTL, ADRA1B, UQCRC1, CSNK2A1, GNG4, RPS6KA4, IKBKG, PIK3CB, MT1F, LFNG, VTCN1, MMAB, PPP2R3A, EXOC2, HMOX2, MAP2K3, PGAM5, LRRC4B, CASP7, CDC42, TNFSF11, WNT4, CDH2, CXXC4, MAML3, COX7A2, PFKFB4, TCF7L1, AP2A2, PFKFB3, PRICKLE2, MT1E, FZD8, DVL2, PPP3CB, IL23A, GNB4, NEO1, RAF1, SOCS5, STX2, SPN, CDH15, INSR, GPC4, IL18R1, PRKG1, TRPM7, PPARD, EIF4EBP1, IL12RB2, DNM1L, CXCL3, IL6, APH1B, CXCL1, STAT6, ARHGEF11, CAMK2G, CUL1, CTSA, MAPKAPK2, JAK2, CLDN3, MRAS, CLTC, HSD11B2, SH2D2A, RASGRP2, ATP6V0A2, PPP2R5A, MEF2C, IL12A, SHC3, WNT10B, DTX3L, RASSF1, CACNA2D4, RASAL2, ANPEP, IL15RA, CASP3, SELL, CYC1, JAM3, WNT5B, LYN, ATP2B1, RPS6KB2, HMBS, TF, ARAF, VAV2, FN1, NLN, LAMC1, NOD2, NRCAM, GUCY1A1, DTX3, FOXO3, RRAS, COX10, NPR1, PRKX, CFLAR, FZD5, PRKAG1, RASGRP1, HMOX1, SPRED2, IL6ST, ADORA2B, GNG12, SDC2, CCND3, ROCK2, SLC31A1, COX5B, CXCL8, ATP2A2, ANGPT1, PPP1R12A, PLA2G4B, COX6B1, COX7B2, FECH, RAPGEF3, NPR2, UGT1A6, CRK, GNAI3, RPS6, LAMC2, PLA2G4E, RAB11B, ADCY3, ATP6V1E1, CBLC, KCNJ2, ESR1, THOP1, DYNC1LI1, MGLL, MAP2K2, HES1, PAK4, TPM3, CAMK1, BCL3, IRS1, NFASC, STEAP2, SLC5A1, RASSF5, LAMA1, SGK1, HHIP, CSNK1G3, STX4, SOCS2, JAK3, CAMKK2, GABRE, NSF, ATP6V0C, VEGFC, EIF4E2, ITGB2, ICAM1, MAP2K1, FTH1, MAP2K7, SOCS6, WNT16, SFRP1, TLR4, PLCG1, ABL2, GNB2, ITGB1, CSF3, BMP2, LRP6, NRAS, CAMK2B, SENP2, ITGA9, RGL2, NCF1, EGLN2, ANGPT4, PLA2G4C, AP2M1, CACYBP, CACNA2D1, OXTR, ITGA2B, SKP1, THBS1, TBL1X, NEDD4L, SLC8A1, SPP1, PORCN, MET, VEGFA, PSEN2, PDGFRB, CAMK4, ITPR2, HLA-C, PTPN11, RASA2, SOCS7, SFN, JAG1, CYBB, RGL1, RASAL1, RPS6KB1, CBL, KAT2A, GNAQ, PDGFC, CPOX, IL15, IL20, WNT2B, CCL22, NF1, FGF19, THBS3, PRKACA, PRKAB2, CSNK1D, MPZL1, SUFU, SIGLEC1, IL24, MAPK7, NEGR1, RAB3A, PPP3R1, MT1G, GRK3, ADRA1D, CLTB, MAPK1, ARHGDIB, COX4I1, CD44, STAT4, SPRED3, MYL6, SERPINE1, FGF2, JAM2, STAM, HLA-DPA1, CBLB, CREM, RAPGEF5, HSPB1, ATP1B1, RAC2, IFNGR1, PRLR, UNC13A, AP2B1, CACNG7, MT1M, GLI1, SCNN1G, RAC3, CCR10, PPP3CC, TCF7, NRXN2, CACNB4, GUSB, GABRP, FRAT2, CSNK1G2, LAMB2, PRKCD, ATP6V0E2, ATP6V1B1, PRKCE, ADAM17, PAK6, RAC1, PPP2R2C, COL6A1, PREX1, PPP1R12C, LAMB3, CAMKK1, ALDOA, MYC, CCL28, BAMBI, ADCY6, SLC30A1, COX6B2, HLA-DMA, CREB5, IL2RB, CNTNAP1, TFRC, MAPK13, RGS2, PPP2CA, CD47, JUNB, CACNA1S, SDC3, MFNG, NCSTN, ARHGDIA, NCAM2, ALAD, RAB5B, WNT7B, DAGLA, PLCB3, CSNK2A2, IKBKB, UQCRH, PTPRM, BRAF, REN, IL20RB, AKT2, ICAM3, SCNN1B, GLG1, CACNG8, PAK3, STXBP1, TAB3, HLA-DOB, SDC1, ITGA6, ATP6V0D1, OSMR, KSR1, FAAH, COX7C, COL5A3, HLA-DPB1, GHR, PIAS4, WNT5A, CDH4, TAB2, TH, DAAM2, ATP2B4, UNC13B, FGR, GNB5, AP2A1, CISH, PPP2R1A, BLVRB, ARRB1, CD274, GNG10, GAS1, CD36, LAMA2, ALCAM, SPRY1, RAMP1, BCL2, RBX1, TBK1, ITPR1, DLL3, RFNG, RYR1, RIN1, ITGA7, SOCS1, MKNK2, FZD10, ADCY7, NAPA, ACTB, GNAI2, GNA11, IL1B, CLTCL1, PRKAA1, COL5A1, VCAM1, STX3, CCR7, EGFR
Column: 41598_2017_19010_MOESM13_ESM.xlsx-GENES-ANGIOGENESIS; 41598_2017_19010_MOESM12_ESM.xlsx-GENES-ANGIOGENESIS
Caption: was applied to all 3717 DEGs found in our analyses of q-values (Supplementary Table **6D**)  Supplementary table 6D

Paper: PMC5792437 (part 9 of 66)
